Paper: PMC11023658
Source: Rummagene, which extracts columns of genes from supplementary tables. Genes are given as human symbols even where the study used another organism, and not in the table's order.

Column: media-2.xlsx-S1A_-_Final_50_pairs-GENE_A
Genes (51): AMHR2 ARGFX ARSJ AVP BTBD1 C20orf141 CACNG8 CADM3 CAMLG CBLN4 CCL13 CCZ1B CFB CIMIP5 CPSF2 DAZL DEDD ETFDH FER FZR1 GYPE H4C11 HMGA2 KNSTRN KRTAP3-2 LILRA5 LSM1 MRGPRF MSX1 NPM3 OLAH PDE9A PPM1F PPME1 PRSS1 PSMC3 RCE1 RFPL4AL1 RPIA RPL28 S100P SLC8A2 SLFN12 SNAP25 SOX18 SPP2 TERF2 TSG101 UBE2E3 UFM1 UGT2B11

Column: media-2.xlsx-S1A_-_Final_50_pairs-GENE_B
Genes (49): ABHD2 BPGM BTBD9 C1orf52 CAMK2B CCK CORO6 DAAM1 DRGX DUSP1 ERLIN2 GK5 GNG2 GUSB HMGXB4 IKZF1 IL26 INSM1 KLHL42 LENG1 MARCHF11 MCHR2 MED10 MPC2 NUP35 OLIG1 PEX14 PITX3 POFUT2 POLD4 PRCD PUF60 RBFOX2 RDH12 RGS7 S100A9 SDC4 SLC30A4 SLC35A3 SLC35F4 SLC8A2 SLPI TDRD10 TNFSF12-TNFSF13 TRAM1L1 TSG101 ZNF362 ZNF552 ZNF558

Column: media-2.xlsx-S1B_-_Candidate_pairs-GENE_A
Genes (163): AARSD1 AGGF1 AHCYL1 AMHR2 ANKRD22 APCDD1 ARB2A ARGFX ARSJ ARTN AVP BTBD1 C1QA C20orf141 C5orf15 CACNG8 CADM3 CAMLG CANX CBLN4 CCL13 CCZ1B CD14 CDC27 CERT1 CFB CIMIP5 CLK1 CPSF2 CREB5 CSTF3 CWC15 DAPP1 DAZL DEDD DEFB116 DGKA DIO1 DYNLT2B ESD ETFDH ETV1 FAM180B FANCD2OS FCER2 FER FGF8 FH FLT3 FNBP1L FOXB2 FZR1 GNL1 GPR132 GRAMD4 GSTA1 GYPE H3C8 H4C11 HMGA2 HNRNPH3 HOXC12 HSP90B1 ID2 IFNLR1 IL26 IRX3 KCTD5 KLF10 KLK5 KNSTRN KRTAP3-2 LDAF1 LILRA5 LMBRD1 LSM1 LYPLA2 MRGPRF MSX1 MTFP1 MTRF1L MUCL1 MYO1F NAGPA NCMAP NEK6 NFATC2IP NOVA2 NPM3 NXPH3 OLAH OLFM3 OSBPL11 PCED1B PDE9A PGLS PI4K2A PIGK PITX2 PLAA PLAAT4 PLVAP PPCS PPM1F PPME1 PRAMEF6 PRKCQ PRKG2 PRSS1 PSMB5 PSMC3 PTK7 RCE1 RFC3 RFFL RFPL4AL1 RPIA RPL11 RPL28 RPS11 RTP2 S100P SCGB2A2 SDC4 SEC61B SERPINI1 SETD9 SHISA4 SLC20A2 SLC25A36 SLC35A3 SLC8A2 SLFN12 SMAD5 SNAP25 SNX4 SOS1 SOX18 SPG21 SPINK4 SPP2 STT3A TARS3 TERF2 TFDP2 TMEM128 TMEM183A TMEM200C TMEM252 TNFRSF14 TNFRSF17 TNFSF18 TOR4A TSG101 TUBB8 UBE2E3 UFM1 UGT2B11 XPOT YWHAB ZFP1 ZNF354B ZNF398

Column: media-2.xlsx-S1B_-_Candidate_pairs-GENE_B
Genes (162): ABHD2 ADM2 AFAP1L2 ARHGAP11B ARMC10 ARPIN-AP3S2 BLOC1S2 BPGM BRD2 BTBD9 C1QC C1orf52 C20orf173 C8orf34 CAMK2B CAND1 CASP2 CBY1 CCDC61 CCDC85B CCK CCT3 CORO6 CYB5B DAAM1 DFFB DHRS3 DMC1 DRGX DUSP1 ECSCR EHD2 ERLIN2 EVA1B FAR1 FCER1A FOXE3 FXYD3 GDE1 GK5 GLP1R GNG2 GPR85 GRM5 GUSB HEMK2 HMGXB4 HSD17B8 HYI IFT81 IKZF1 IL26 IL7R INSM1 IRF5 ITM2B JKAMP KARS1 KCNB2 KCNIP2 KIFAP3 KLF5 KLHL42 KLRK1 KRTAP4-2 LENG1 LMO2 MARCHF11 MCHR2 MED10 MFSD2A MPC2 MPV17L MRPL35 MSS51 MTNR1A NALF1 NRIP3 NUF2 NUMB NUP35 NXPH1 OIT3 OLIG1 OR8K5 PAIP1 PDCD6 PEX14 PI4K2A PIK3CA PIK3R5 PITX3 PLA1A POFUT2 POLD4 POLR3G PRCD PRMT8 PRSS1 PUF60 RAMP2 RBFOX2 RDH12 RGS7 RPL32 RUFY3 S100A9 SAMD5 SCRG1 SDC4 SDHAF2 SEMA4A SIRT6 SLC19A3 SLC30A4 SLC35A3 SLC35F3 SLC35F4 SLC7A1 SLC8A2 SLPI SMAD5 SPINK2 SPPL3 SSX2IP STX1A TACR3 TAS2R42 TDRD10 TEN1 TIFA TIMCC TMBIM6 TMEM209 TMEM215 TMEM240 TNFRSF10C TNFSF12-TNFSF13 TNIP2 TRAM1L1 TRIM4 TRIM9 TSG101 TTC24 TUBA3D USF2 USP48 VPS28 ZC2HC1C ZFPL1 ZMAT2 ZNF134 ZNF362 ZNF414 ZNF552 ZNF558 ZNF671 ZNF717 ZNF75A ZNF775 ZNF787 ZNG1B

Column: media-2.xlsx-S1C-_Candidate_pairs-First_configuration; media-2.xlsx-S1C-_Candidate_pairs-Unnamed_8
Genes (1647): AACS AAGAB AARSD1 ABHD10 ABHD14A ABHD17B ACAD11 ACAN ACKR5 ACP2 ACSBG2 ACTG1 ACTL10 ACTMAP ACTRT2 ACYP1 ADAMTSL4 ADAT3 ADK ADRA1A AGAP2 AGAP5 AGFG1 AGGF1 AGO4 AHCYL1 AHCYL2 AHNAK2 AHSG AICDA AIG1 AK3 AK5 AKAP5 AKIRIN1 AKR1B1 AKR1C4 AKTIP ALDOC ALG10 ALG8 AMHR2 AMIGO2 AMTN AMZ2 ANGPTL5 ANKRD22 ANKRD61 ANKS4B ANTKMT ANXA9 AP2S1 AP3M1 AP5M1 APBB3 APCDD1 APH1A APIP APOC1 APOD APRT AQP12A AQP3 ARB2A ARFIP2 ARG1 ARGFX ARHGDIA ARHGEF7 ARID5B ARK2C ARL10 ARL4D ARMC7 ARPC1B ARPC2 ARPC3 ARPC5L ARPP19 ARRDC3 ARSJ ARTN ASAH1 ASCC3 ASCL1 ATAD3C ATF3 ATG12 ATG14 ATG3 ATG4C ATG9A ATP2C1 ATP6V1E2 ATP6V1G2 ATPAF1 ATXN1L AURKAIP1 AVP AVPI1 B4GALT1 B4GALT3 BAALC BANF2 BBS7 BCL10 BCL2L1 BCL6B BECN1 BEND5 BET1L BFSP2 BHLHA15 BIK BLOC1S1 BMI1 BMP10 BMP8B BNIPL BPIFA1 BRD3 BRIX1 BRSK1 BTBD1 BTBD17 BTBD19 BTG2 BZW2 C10orf120 C10orf62 C10orf67 C11orf91 C18orf21 C19orf12 C1QA C1QL2 C1QL4 C1QTNF3 C1R C1orf105 C1orf162 C1orf185 C1orf210 C1orf216 C1orf35 C20orf141 C2CD2 C3orf22 C3orf38 C3orf80 C4orf36 C5orf15 C5orf63 C6orf52 C8G C8orf33 C8orf48 C9orf85 CA11 CA7 CACNG4 CACNG8 CACTIN CACUL1 CADM3 CAGE1 CAMK2A CAMK2N2 CAMLG CAMP CAMSAP2 CANX CASP1 CATSPERB CATSPERH CAV2 CBLL1 CBLN2 CBLN4 CBX8 CCBE1 CCDC102B CCDC112 CCDC117 CCDC148 CCDC166 CCDC169-SOHLH2 CCDC28B CCDC42 CCDC54 CCDC71L CCK CCKBR CCL13 CCL14 CCL20 CCL28 CCNJL CCNL1 CCZ1B CD14 CD19 CD1D CD244 CD300C CD40 CD52 CD6 CD68 CD79A CDC20 CDC27 CDC42EP1 CDC42EP2 CDC42EP5 CDC6 CDCA2 CDCA4 CDH6 CDIN1 CDK17 CDK2 CDK2AP2 CDK8 CDKN1C CDKN2A CDKN2C CDKN2D CDNF CDS2 CDSN CDV3 CEACAM6 CEBPG CELA1 CENPH CENPW CEP20 CEP43 CEP55 CEP76 CERT1 CFAP20DC CGA CGB8 CHAF1B CHD1 CHGA CHLSN CHMP2A CHMP6 CHN1 CHN2 CHORDC1 CHP1 CHST10 CIB3 CIMAP1B CIMIP5 CITED4 CKB CKLF CKMT1A CLASRP CLCC1 CLDN1 CLDN24 CLDN5 CLEC11A CLEC2B CLK1 CLMP CLN3 CLN6 CLN8 CMBL CMTM1 CMTM2 CMTM3 CMTM4 CMTM5 CMTM7 CNGA1 COCH COG8 COL6A3 COMP COPG2 COPS7A COPZ1 COQ9 CORO1A CORO1C COX10 COX5B COX7A2L COXFA4L3 CPPED1 CPQ CPSF2 CREB3L2 CREB5 CRIP2 CRKL CRLF3 CRYAB CRYBA4 CS CSDC2 CSMD1 CSNK1A1L CSNK1D CSNK1E CSRNP2 CST7 CSTF3 CTDNEP1 CTH CTSA CUL1 CUTA CWC15 CWC27 CXCL3 CXCR2 CXXC1 CXXC4 CYB5D2 CYP21A2 CYP4F2 CYP51A1 CYRIA CZIB DAB2 DAPP1 DAZL DCAF11 DCK DCLK1 DCLK3 DCSTAMP DDAH2 DDI1 DDOST DDX11 DDX4 DDX47 DDX49 DDX56 DEAF1 DEDD DEFB115 DEFB116 DEFB127 DEFB4A DENND2D DGAT2 DGKA DHPS DHRS4L2 DHX15 DHX8 DIO1 DIO3 DLL3 DMBT1 DMC1 DMRTC2 DMTF1 DNAH10 DNAH11 DNAH12 DNAH14 DNAH2 DNAH3 DNAH5 DNAH8 DNAH9 DNAJA3 DNAJB11 DNAJB13 DNAJC14 DNAJC15 DNAJC25 DND1 DNHD1 DNMT3A DOC2B DORIP1 DPF2 DPM2 DPM3 DRG2 DRGX DSCC1 DSE DST DTWD1 DTX3 DUS4L DUSP18 DUSP4 DYDC1 DYDC2 DYNLRB2 DYNLT2B EBF4 EBLN2 ECI2 EDDM3A EDF1 EDIL3 EDN3 EEF1A1 EEF1B2 EFCAB9 EFHD1 EFHD2 EFNA4 EFNA5 EGFL8 EGR1 EGR2 EGR3 EID2 EIF2B4 EIF3A EIF3K EIF4A1 EIF4EBP1 EIF5A2 ELAVL3 ELMO1 ELMO2 ELP5 EMP2 EMX1 ENO1 ENO3 ENTHD1 ENTPD5 EPC1 EPHX3 EPM2AIP1 EPPIN-WFDC6 EPRS1 ERLIN2 ERMAP ERP29 ERRFI1 ESAM ESD ETFB ETFDH ETHE1 ETNK1 ETS1 ETV1 ETV3 ETV5 EXD1 F13B F2 FABP2 FABP4 FABP7 FAM110B FAM124B FAM168B FAM174C FAM180B FAM185A FAM209A FAM228B FAM76B FAM89B FAM8A1 FANCD2OS FANCG FAT1 FBN3 FBP2 FBXO21 FBXO34 FBXO9 FBXW10 FCER2 FCGBP FCGR1A FCGR2A FDX1 FDXACB1 FEN1 FER FGA FGF1 FGF11 FGF6 FGF8 FGFBP1 FH FHIT FHL5 FIRRM FIS1 FITM1 FLG FLOT2 FLT3 FN3K FNBP1L FNBP4 FNDC4 FOS FOSL2 FOXB1 FOXB2 FRG2 FSD1L FXN FXYD1 FYTTD1 FZR1 GABBR1 GABRA1 GABRG2 GAD2 GALNT10 GALNT2 GAR1 GASK1A GAST GBP3 GBP5 GCG GDA GDAP1L1 GDF1 GDF15 GDF3 GDF6 GDPD1 GDPD4 GET4 GFI1B GIMAP4 GIMAP5 GINS2 GJA9 GJB4 GKN2 GLG1 GLIS2 GLP2R GLRX2 GML GMPR GNB1L GNB3 GNL1 GNPAT GNPDA2 GP1BB GPAA1 GPATCH2L GPBAR1 GPC2 GPCPD1 GPD1L GPR132 GPR148 GPR15LG GPR26 GPR65 GPS1 GPX8 GRAMD4 GRB14 GRIK1 GRM3 GRPEL1 GSDMB GSDMC GSK3B GSTA1 GSTA4 GSTM2 GSX1 GTF2B GUCA1A GYPB GYPC GYPE GZMK H1-4 H2AC1 H2AC15 H2AC17 H2BC12 H2BC3 H3C13 H3C2 H3C8 H4C11 H4C4 HAAO HADHB HAGHL HAPLN4 HAS3 HCAR1 HCFC2 HCLS1 HDAC1 HDAC2 HDAC9 HECA HENMT1 HEPACAM2 HES2 HES4 HEY2 HFM1 HIGD1A HIRA HLA-DQA2 HLX HMCN1 HMCN2 HMG20B HMGA2 HMGCR HMGN4 HMX3 HNRNPH3 HNRNPM HNRNPU HOPX HOXA10 HOXA11 HOXB8 HOXC10 HOXC12 HOXC4 HOXC5 HP1BP3 HRH3 HRH4 HRK HS3ST4 HSDL2 HSF5 HSP90B1 HSPA1A HSPA5 HSPA6 HSPB9 HSPG2 HYAL4 HYCC2 HYOU1 ICAM3 ID2 ID3 IFI27 IFI44L IFITM10 IFNA16 IFNG IFNLR1 IGFLR1 IGFN1 IKBKB IL10RA IL11RA IL12A IL17C IL1R2 IL1RN IL26 IL33 IMPDH2 IQCJ-SCHIP1 IRF2BP2 IRX3 ISLR2 ISY1 IZUMO1 JAKMIP3 JOSD2 JRKL KAT2B KCNA6 KCNB2 KCNC2 KCNIP4 KCNJ11 KCNJ13 KCNJ2 KCNK12 KCNK6 KCNMB2 KCTD13 KCTD14 KCTD3 KCTD5 KDM4A KIF2A KIFAP3 KIFC1 KISS1R KLF10 KLF6 KLHDC3 KLHL10 KLHL11 KLHL20 KLK5 KLK7 KLK9 KNSTRN KPNA2 KPNA4 KPNA5 KRABD5 KRT26 KRT81 KRTAP1-1 KRTAP10-2 KRTAP15-1 KRTAP2-2 KRTAP20-3 KRTAP21-2 KRTAP22-1 KRTAP25-1 KRTAP29-1 KRTAP3-1 KRTAP3-2 KRTAP4-12 KRTAP4-6 L2HGDH LAIR2 LAMA3 LAMP3 LAT2 LCE3E LCN10 LCP1 LDAF1 LDHAL6A LECT2 LEMD1 LENG1 LEPROT LGALS2 LGALS4 LHFPL4 LHX2 LHX5 LHX9 LILRA4 LILRA5 LIN52 LIN7A LIN7C LIX1 LMBRD1 LMBRD2 LMNB1 LMO1 LNP1 LNPEP LRFN2 LRRC10B LRRC18 LRRC2 LRRC40 LRRC46 LRRC4C LRRC70 LRRC71 LRRC8B LRRTM1 LRRTM3 LRTM3 LSM1 LSMEM1 LTA LUM LUZP2 LY6G6F LYAR LYG2 LYL1 LYPD6B LYPLA1 LYPLA2 LYSMD1 LYZL6 MACF1 MAL2 MALSU1 MAN1B1 MAP2K6 MAP3K12 MAP3K7CL MAPKAPK2 MAPRE1 MARCKS MARVELD1 MATK MCIDAS MCOLN2 MDM4 MED28 MED7 MEF2C MEIS3 MEMO1 METTL14 METTL21C METTL22 METTL3 MEX3B MFSD2A MGAT4B MGST1 MIA MIMS1 MITD1 MLH3 MLLT3 MLNR MMP16 MNDA MOAP1 MOB3B MPC2 MPG MPV17L2 MRAP MRGPRF MRO MRPL15 MRPL20 MRPL21 MRPL47 MRPS17 MRPS18C MSMB MSTN MSX1 MT1E MT1HL1 MT3 MT4 MTCH2 MTF2 MTFP1 MTFR2 MTHFD2L MTPN MTRES1 MTRF1L MTURN MUC16 MUC17 MUC5B MUCL1 MVD MXD3 MYF5 MYL2 MYO15A MYO15B MYO1F MYOM2 MYOZ1 NAA25 NAA35 NACA2 NAGPA NANOS1 NAT2 NCAPG NCEH1 NCF1 NCMAP NDFIP2 NDUFB10 NDUFB5 NDUFC1 NDUFS6 NEB NEBL NECAB3 NEK6 NELL2 NEUROD6 NFATC2IP NFKBIL1 NHLRC2 NIPAL3 NIT1 NKG7 NKPD1 NKX2-2 NKX2-8 NKX6-3 NLK NLRP1 NME2 NME3 NME5 NMNAT1 NMRK2 NMT2 NOL12 NOL8 NOL9 NOLC1 NOSIP NOSTRIN NOVA2 NPBWR1 NPFF NPHP1 NPM3 NPPA NPPB NPPC NR2F6 NR3C1 NR5A1 NRBF2 NRBP2 NRL NRM NRSN1 NRSN2 NSG1 NSMCE1 NT5C1B NT5C3B NTF4 NUDCD2 NUDT16 NUDT22 NUDT8 NUP210L NUP62 NUP88 NXNL1 NXPH3 OARD1 OBSCN OCSTAMP ODF4 OGFRL1 OLAH OLFM3 OLFML3 OPRL1 OR10G8 OR10Q1 OR12D2 OR14C36 OR2A5 OR2T10 OR4C13 OR4Q3 OR4S2 OR51A7 OR51B2 OR51B4 OR51B6 OR51D1 OR51F1 OR51M1 OR51Q1 OR52I1 OR52N5 OR5B12 OR6Q1 OR8B2 OR8B4 OR8K1 OR8S1 OSBPL11 OSTC OSTM1 OTOG OTOR OTX2 OXNAD1 P2RY12 PABIR1 PABPC4L PABPN1L PAG1 PAK2 PALM3 PALMD PALS1 PAPOLA PARG PAX6 PCBD2 PCDH12 PCDHAC2 PCDHB7 PCDHB8 PCDHGA4 PCDHGA5 PCDHGA9 PCDHGB6 PCDHGB7 PCED1B PCF11 PCGF5 PCNP PCSK1 PDCD10 PDCD1LG2 PDCL2 PDE1A PDE9A PDGFA PDXDC1 PEX11B PEX11G PEX12 PEX19 PGAM1 PGAM5 PGBD4 PGLS PGM3 PGPEP1 PHF20 PHF21B PI4K2A PIANP PIEZO1 PIF1 PIGC PIGK PIGW PIK3R3 PIP4K2B PIP5K1B PITX2 PIWIL1 PKD1 PKHD1L1 PKIG PKNOX2 PLA2G5 PLAA PLAAT2 PLAAT4 PLAAT5 PLAGL1 PLCZ1 PLEC PLEKHA3 PLK3 PLSCR4 PLVAP PMEPA1 PMM2 PMP2 PNKD PNLDC1 PNLIPRP2 POGLUT3 POLR1E POLR2A POLR3E POLR3GL POP7 POPDC1 POU4F1 POU6F1 PPARD PPCS PPFIA3 PPIAL4A PPIAL4G PPIL1 PPIL3 PPM1A PPM1F PPME1 PPP1R17 PPP1R27 PPP1R37 PPP3CB PRADC1 PRAMEF4 PRAMEF6 PRB1 PRB4 PRCD PRDM1 PRELID2 PRICKLE4 PRKAG1 PRKAR2A PRKCQ PRKD3 PRKG2 PRMT1 PRMT5 PROSER1 PRPF39 PRPF4 PRR11 PRR16 PRR19 PRR23E PRR5 PRRT2 PRSS1 PRSS21 PRSS36 PRSS54 PSAPL1 PSMB2 PSMB3 PSMB4 PSMB5 PSMC3 PSME1 PSME2 PSMG4 PTAFR PTBP2 PTGS2 PTK7 PTPMT1 PTTG1IP PUS7 PWWP2A PYDC1 QRFP QRICH1 RAB18 RAB28 RAB30 RAB33B RAB39A RAB3D RAB3IL1 RAB6B RAB7A RABL3 RAD51D RAD52 RAMP2 RANBP1 RAPSN RASA2 RASGRP3 RASSF8 RBAK-RBAKDN RBM14 RBM39 RBP5 RBPJ RBPMS RBPMS2 RCE1 RCOR2 RDH10 RDH13 RDH14 REEP1 RELL2 REP15 RFC2 RFC3 RFFL RFNG RFPL4AL1 RFTN2 RFX3 RFXANK RGL2 RGPD1 RGS19 RGS6 RHBDL1 RHOU RHPN1 RIPPLY2 RNASE13 RNASEH2A RNF114 RNF181 RNF41 ROGDI ROPN1B RP1L1 RPAIN RPF2 RPIA RPL11 RPL17-C18orf32 RPL22 RPL28 RPL36 RPL37A RPL4 RPLP1 RPP25 RPS11 RPS19BP1 RPTOR RPUSD3 RRP1 RRP1B RSL24D1 RTN4IP1 RTP2 RUVBL1 RYR1 RYR3 S100A14 S100A3 S100P S100Z SAMD10 SAMD8 SCGB1D2 SCGB2A2 SCGB2B2 SCN10A SCO1 SCOC SCRG1 SCRN2 SCT SDC2 SDC4 SDF2 SDHA SEC24D SEC61B SEC63 SEH1L SEMG1 SEPSECS SERBP1 SERHL2 SERPINI1 SESN1 SESTD1 SETD9 SFN SFT2D1 SFTPC SFXN4 SGCB SH3GL3 SHC1 SHE SHISA4 SKIDA1 SKIL SLC10A4 SLC16A14 SLC17A2 SLC17A6 SLC17A7 SLC20A2 SLC25A19 SLC25A25 SLC25A29 SLC25A33 SLC25A35 SLC25A36 SLC26A7 SLC27A1 SLC29A1 SLC2A2 SLC31A1 SLC31A2 SLC34A1 SLC35A3 SLC35F2 SLC35G3 SLC35H1 SLC37A4 SLC38A2 SLC39A5 SLC46A1 SLC52A1 SLC6A7 SLC8A2 SLFN12 SLURP1 SMAD5 SMAD7 SMCO1 SMCO4 SMIM19 SMIM21 SMIM3 SMIM43 SMOC1 SMTNL1 SMURF1 SMYD3 SNAP25 SNCG SNF8 SNN SNRK SNRNP27 SNX11 SNX15 SNX17 SNX20 SNX27 SNX33 SNX4 SOD3 SORT1 SOS1 SOSTDC1 SOX17 SOX18 SOX21 SOX7 SOX8 SP2 SP6 SPA17 SPATA19 SPATA31A3 SPATA31A7 SPATA6 SPATA9 SPG21 SPIB SPINK2 SPINK4 SPP2 SPRED1 SPRED2 SPRR2B SPRR2D SPRR2E SPRTN SPRY2 SPRYD3 SPRYD4 SPTBN5 SRC SRD5A1 SRP14 SRP19 SRP72 SRSF4 SRSF7 SSB SSBP1 SSU72 ST3GAL1 ST3GAL2 ST8SIA4 STAG3 STARD10 STAT1 STAT5A STAU1 STEAP1 STIP1 STK17A STK35 STRA8 STT3A STX12 STX16 STX17 STX7 STYK1 SUN5 SURF2 SYCE1 SYCN SYCP3 SYNDIG1L SYNE1 SYNPR SYPL2 SYS1 SYT1 TACO1 TAF11 TAL1 TARS3 TAS2R1 TAS2R10 TAS2R4 TAS2R7 TAS2R9 TBC1D12 TBC1D20 TBP TBX18 TBX6 TCAP TCF19 TCF20 TCF23 TCF24 TEKTL1 TERF2 TES TEX261 TEX29 TEX38 TFAP2C TFB1M TFDP2 TFF3 TFG THAP3 THAP4 THAP6 THEM4 THEM5 THPO THY1 TIAL1 TIGD2 TIGD6 TIMM13 TIMM23B TIMP3 TIMP4 TK2 TLE4 TM4SF4 TM4SF5 TMA7 TMBIM4 TMED7 TMEM106A TMEM114 TMEM119 TMEM120B TMEM128 TMEM14B TMEM150C TMEM154 TMEM160 TMEM182 TMEM183A TMEM198 TMEM200C TMEM212 TMEM217 TMEM223 TMEM230 TMEM248 TMEM252 TMEM253 TMEM74B TMEM82 TMEM86B TMEM87B TMPRSS11F TMT1A TNF TNFRSF14 TNFRSF17 TNFSF11 TNFSF18 TNKS2 TNNI3 TNNT1 TNP1 TNRC18 TNXB TOE1 TOMM20 TOMM6 TOR2A TOR4A TOX TOX4 TPD52L3 TPH2 TPM2 TPRA1 TPT1 TRADD TRAF3IP2 TRAM2 TRAPPC13 TRAPPC3 TRAPPC3L TRIM28 TRIM4 TRIML1 TRUB2 TSG101 TSHR TSLIG2 TSLIG3B TSNAX TSPO TSTD1 TTC24 TTF1 TTN TUBB8 TUT1 TXLNA TXNDC8 TYW3 U2AF2 UBE2E3 UBE2L6 UBE2V2 UBE3D UBL3 UBP1 UBR4 UCHL5 UCK2 UCMA UFL1 UFM1 UGT1A10 UGT1A5 UGT2A3 UGT2B11 ULBP3 UPK1A UPK1B UQCRB URM1 USF2 USH2A USP12 USP21 USP8 UTP23 VAMP4 VIPAS39 VIPR2 VMP1 VPS4B VSTM5 VTCN1 VWC2 WDR12 WDR46 WDR54 WDR74 WDR75 WDR83 WNT2 WNT2B WNT6 WNT8A WNT8B WWP1 XCL1 XIRP2 XKR7 XPA XPOT YARS2 YBX2 YOD1 YTHDC1 YTHDF2 YWHAB ZACN ZBTB16 ZBTB22 ZBTB26 ZBTB38 ZBTB48 ZC2HC1C ZC3H15 ZCCHC3 ZCCHC8 ZCCHC9 ZDHHC11B ZDHHC19 ZDHHC6 ZFP1 ZFP57 ZFP91 ZFPL1 ZG16B ZKSCAN5 ZNF10 ZNF154 ZNF213 ZNF248 ZNF250 ZNF300 ZNF32 ZNF324B ZNF350 ZNF354B ZNF385B ZNF395 ZNF398 ZNF436 ZNF469 ZNF500 ZNF514 ZNF526 ZNF527 ZNF551 ZNF556 ZNF567 ZNF573 ZNF576 ZNF584 ZNF586 ZNF605 ZNF614 ZNF615 ZNF664 ZNF7 ZNF71 ZNF716 ZNF740 ZNF75A ZNF770 ZNF775 ZNF784 ZNF80 ZNF92 ZP3 ZRANB1 ZSCAN16 ZSCAN18

Column: media-2.xlsx-S1C-_Candidate_pairs-Unnamed_2; media-2.xlsx-S1C-_Candidate_pairs-Swapped_configuration
Genes (1659): A1BG ABCA13 ABCC5 ABCD2 ABCF2 ABHD10 ABHD17B ABHD2 ABI2 ABTB1 ACAA2 ACAD8 ACD ACER2 ACER3 ACKR4 ACOX1 ACP2 ACRV1 ACTG1 ACTL10 ACTR1A ACTR3B ACTRT2 ADAM17 ADCYAP1 ADCYAP1R1 ADM2 ADO ADTRP AEN AFAP1L2 AGAP2 AGFG1 AGFG2 AGPAT3 AGPAT5 AHNAK AIDA AIFM3 AIP AIRIM AJAP1 AK2 AKAP19 ALG3 ALG5 ALKBH1 ALKBH7 ALMS1 ALX1 AMD1 AMN1 AMT AMTN AMY2A ANG ANGPT1 ANGPT2 ANGPTL3 ANKIB1 ANKRD13A ANKRD13B ANKRD2 ANKRD22 ANKRD34B ANKRD34C ANKRD46 ANKRD49 ANKRD52 ANKRD53 ANKRD6 ANKRD9 ANKZF1 ANP32D AOAH AP1AR AP2A1 AP2M1 APCS APOA1 APOC1 APOC3 APOD AQP12B ARAP1 ARB2A ARFIP2 ARHGAP11B ARHGAP20 ARHGAP25 ARHGEF35 ARID5A ARIH1 ARK2C ARK2N ARL1 ARL10 ARL6 ARMC10 ARMC6 ARMS2 ARPC5L ARPIN-AP3S2 ARPP19 ARSJ ART4 ASB17 ASB18 ASL ASNS ASPHD1 ATG12 ATOX1 ATP1B2 ATP6V1E2 ATP6V1G1 ATXN3 AUP1 AURKA B3GAT2 B3GAT3 B3GNT7 B4GALT6 B4GALT7 BACC1 BACE2 BANF2 BANP BAP1 BBIP1 BCL2 BCL2L14 BCL2L15 BCL2L2 BCL2L2-PABPN1 BCO2 BCS1L BDH2 BDKRB1 BEND3 BIK BIRC7 BLOC1S2 BMAL1 BMP10 BMP8A BMP8B BNIP3 BOD1 BPGM BRD2 BSG BTBD18 BTBD9 BTG2 BTNL2 C10orf120 C10orf62 C11orf91 C12orf43 C17orf67 C18orf21 C19orf53 C19orf67 C1QC C1QL1 C1QTNF4 C1QTNF9 C1orf122 C1orf162 C1orf174 C1orf185 C1orf52 C1orf53 C1orf54 C20orf173 C2orf69 C2orf76 C5orf22 C5orf63 C8orf33 C8orf34 C8orf74 C8orf82 CA7 CACTIN CADM4 CALB1 CALCOCO2 CALML6 CALY CAMK2B CAMK2N2 CAMP CAND1 CANX CAPG CAPNS1 CAPZA1 CARTPT CASC3 CASP2 CATSPERQ CAV1 CBFB CBLN1 CBLN3 CBX2 CBY1 CCBE1 CCDC117 CCDC121 CCDC174 CCDC182 CCDC28A CCDC6 CCDC61 CCDC62 CCDC68 CCDC85B CCK CCL14 CCL28 CCN1 CCNB2 CCNE2 CCR8 CCT3 CCT6A CCT6B CD164L2 CD244 CD300LD CD38 CD3D CD46 CD68 CD8B CDC37L1 CDCA7L CDH23 CDK19 CDK2 CDK4 CDK5R1 CDK5RAP3 CDK8 CDKAL1 CDKN2B CDT1 CEBPD CELA1 CENATAC CENPL CENPO CENPP CENPW CEP15 CEP19 CEP43 CEP85L CERS3 CHCHD3 CHD3 CHGA CHORDC1 CHRM2 CHST15 CHTOP CIMAP3 CIPC CKB CKLF-CMTM1 CLCC1 CLCN1 CLEC1A CLEC2D CLIP2 CLN8 CLNS1A CLOCK CLTB CLVS1 CLVS2 CNIH3 CNOT1 CNPY4 CNST COA1 COA7 COG8 COL6A5 COMMD4 COPB2 COPG2 COPRS COPZ1 COQ9 CORO6 COX6B2 COX7A2 CPE CPEB1 CPNE9 CPO CPSF7 CRBN CREB1 CREBZF CREG1 CRELD2 CRIP3 CRKL CSMD1 CSN2 CSNK1D CST5 CTBP1 CTDSP2 CTNNB1 CTNNBIP1 CTNNBL1 CUL3 CWC15 CWF19L1 CWH43 CXCL10 CXCL17 CXCL6 CXCL9 CXCR6 CXXC1 CXXC5 CYB5B CYB5D2 CYBRD1 CYP11B1 CYP4V2 CYP51A1 CYP7A1 DAAM1 DAND5 DAZL DBI DBR1 DCAF10 DCAF15 DCLRE1A DCT DCTN6 DDI2 DDX42 DDX46 DDX6 DEF6 DEFB106B DEFB115 DEFB116 DEFB118 DENND1B DENND4A DET1 DFFB DHRS2 DHRS3 DHX40 DHX58 DHX8 DHX9 DISP1 DLK2 DLST DMC1 DNAH11 DNAH17 DNAH5 DNAH7 DNAH8 DNAH9 DNAJB11 DNAJB2 DNAJB9 DNAJC15 DNAJC17 DNAJC25 DNAJC9 DND1 DNM1L DNPH1 DNTTIP1 DOLPP1 DPEP3 DPF1 DPF2 DPH2 DPM3 DPYSL3 DRGX DSE DST DUOXA1 DUS2 DUSP1 DUSP11 DUSP14 DUSP16 DUSP18 DUSP28 DYDC2 DYNLRB2 DYNLT2B DYNLT4 ECI2 ECM2 ECRG4 ECSCR EDEM3 EDN3 EDNRB EEF1A1 EFCAB13 EFNA4 EFNA5 EFR3A EGLN2 EGR2 EHD2 EHD3 EHF EIF2B1 EIF3K EIF4A1 EIF4E EIF4E2 EIF4G2 EIF6 ELAC1 ELAVL1 ELL3 ELMO2 ELMOD2 ELOVL4 EMC8 EME2 EMP1 EMX2 ENC1 ENKUR ENO1 ENPP4 ENTREP2 EPB42 EPM2AIP1 EPPK1 EPS15L1 ERAL1 ERCC8 EREG ERGIC1 ERLIN2 ERN1 ESRP1 ETNK2 ETS2 EVA1A EVA1B EXOC6 EXOSC3 FABP1 FABP5 FADD FADS2 FAHD2B FAM114A2 FAM120AOS FAM151B FAM169A FAM171B FAM180A FAM181A FAM187A FAM20B FAM219B FAM228B FAM50B FAM78A FAM81A FAR1 FASLG FASTKD3 FBXL8 FBXO32 FBXO33 FBXO44 FBXO46 FBXO7 FBXO8 FCAR FCER1A FCN2 FCRL5 FER FETUB FEZF2 FGF11 FGF14 FGF21 FGF9 FHIT FKBP1B FLG FLOT2 FLVCR1 FNDC4 FNIP2 FOLH1 FOSL2 FOXB1 FOXE3 FOXF1 FOXR1 FPR1 FRAS1 FREM2 FRG2B FRS2 FST FSTL1 FUBP1 FXYD3 FYN FZD8 GABARAP GABBR1 GABRA1 GABRA6 GALE GALNT4 GAP43 GAPT GARIN5A GAS6 GAS7 GATAD2B GCHFR GCM1 GCSAML GCSH GDE1 GDF2 GDNF GFI1 GGH GHRL GID4 GIMAP4 GIMAP8 GINM1 GIPC2 GJA3 GK5 GKN1 GLP1R GLRX5 GLT8D2 GLTP GLTPD2 GLUD1 GLYATL2 GNAO1 GNG11 GNG2 GNG4 GOLGA6B GOLGA6L2 GOLM2 GORASP1 GOT1L1 GPANK1 GPC2 GPR183 GPR25 GPR31 GPR62 GPR75-ASB3 GPR85 GPRC5B GRB10 GRIN2A GRM5 GSDMC GSTA4 GTPBP10 GUCA1C GUF1 GUSB GZMM H1-7 H2AC13 H2AC15 H2BC14 H2BC3 H3-5 H3C7 H3C8 H4C13 HACE1 HAGHL HAMP HAND1 HARBI1 HAUS8 HBZ HCFC1R1 HCN2 HCST HEMK2 HEPN1 HHLA2 HINFP HINT1 HLA-DPA1 HLA-DQA2 HLA-G HM13 HMBOX1 HMCN1 HMCN2 HMGB2 HMGXB4 HNRNPH1 HNRNPLL HOXA5 HOXC13 HOXD11 HP HPGD HPS3 HRK HSBP1L1 HSD17B8 HSF1 HSPA13 HSPA1L HSPBP1 HSPD1 HSPG2 HTN3 HUS1B HYCC2 HYI IBSP IDH3A IER3IP1 IFI27 IFIT1B IFNA17 IFNG IFT81 IGF2BP1 IGF2BP3 IGFALS IGFBP3 IGFL3 IGIP IGLON5 IHO1 IKZF1 IL15 IL17C IL18R1 IL21R IL26 IL27 IL27RA IL38 IL7 IL7R ILK IMMP2L INO80 INPP5K INSL3 INSM1 INTS8 IP6K1 IPO13 IQCJ IRF2 IRF5 IRF8 IRX1 ISY1 ITCH ITFG1 ITGB1BP1 ITM2B ITPKA IZUMO1 JKAMP JPH1 JUNB KARS1 KBTBD12 KBTBD4 KBTBD6 KBTBD7 KCNB2 KCNE2 KCNH3 KCNIP2 KCNJ5 KCNK13 KCNK7 KCNMB1 KCNS2 KCNT2 KCTD11 KDM2A KDM4D KIAA0040 KIAA1143 KIF12 KIFAP3 KIR2DL3 KISS1 KIT KLF1 KLF5 KLHDC10 KLHDC3 KLHL31 KLHL42 KLLN KLRC4 KLRF1 KLRK1 KMO KREMEN2 KRT25 KRT27 KRTAP10-5 KRTAP10-6 KRTAP12-1 KRTAP19-5 KRTAP19-8 KRTAP2-2 KRTAP23-1 KRTAP3-1 KRTAP4-1 KRTAP4-2 KRTAP5-2 KRTAP5-9 KRTAP6-3 KRTAP9-4 KRTAP9-7 KRTAP9-8 KRTAP9-9 LACC1 LACTB LAIR2 LALBA LAMA2 LAMA5 LAMP1 LAMTOR4 LCAT LCE2D LCN10 LCN8 LDHD LDLRAP1 LEMD1 LENG1 LEPROT LEPROTL1 LGI1 LGR6 LHFPL3 LHX1 LHX5 LIF LIN28A LIN7A LIPA LIPJ LIPT2 LLPH LMAN2 LMCD1 LMO2 LMX1B LOC102724197 LPAR1 LPAR5 LPCAT3 LPO LRFN3 LRRC39 LRRC46 LRRC70 LRRC8C LRRN4CL LSM1 LTA LTB4R2 LURAP1 LY6G6D LYPD5 LYPD6B LYRM2 LYRM4 MACF1 MADCAM1 MAK MANBAL MAP2K2 MAP2K6 MAP3K3 MAPK1IP1L MAPKAP1 MAPKAPK5 MAPRE1 MARK2 MATN1 MATN3 MBNL2 MBTD1 MCHR2 MDH1 MED10 MED21 MED29 MEF2C MEMO1 METAP1 METAP2 METTL18 MFSD2A MGAT1 MGME1 MGMT MIMS1 MIS12 MKLN1 MLN MMD MMP2 MMP26 MMP7 MOAP1 MOB3A MOB3C MOBP MOCS3 MOXD1 MPC2 MPEG1 MPI MPPED1 MPV17L MREG MRFAP1L1 MRPL20 MRPL27 MRPL30 MRPL35 MRPL36 MRPL41 MRPL42 MRPL43 MRPL52 MRPS10 MRPS16 MRPS17 MRPS21 MRPS25 MRPS5 MRTO4 MS4A5 MSL2 MSMB MSRB1 MSS51 MTF2 MTFR1 MTNR1A MTRES1 MUC16 MUC17 MUC5B MVB12B MXI1 MYB MYL5 MYL6 MYO15A NAA30 NACC1 NAF1 NAIF1 NAIP NALF1 NAPG NARS1 NAT1 NCAPG NCEH1 NCS1 NDRG1 NDUFA10 NDUFA11 NDUFA3 NDUFB4 NEB NEDD4L NEK2 NET1 NEUROG2 NEUROG3 NFKBIE NFXL1 NFYA NHLH1 NHLH2 NHLRC2 NHLRC3 NINJ1 NIPA2 NIPSNAP3B NKD1 NKX6-2 NKX6-3 NLRP3 NME2 NNMT NOG NOMO3 NOP14 NOP9 NOVA1 NOXRED1 NPEPL1 NPFF NPIPA2 NPRL2 NPVF NPY1R NQO1 NQO2 NR2E1 NR5A1 NR5A2 NRBF2 NRBP1 NRIP3 NRN1L NRSN2 NSG1 NT5DC1 NT5DC2 NTAN1 NTF4 NTPCR NUDT17 NUF2 NUMB NUP35 NXNL1 NXPH1 OBSCN OCM OCM2 OIT3 OLIG1 OPRL1 OPTC OR10A3 OR10A4 OR13C2 OR14C36 OR1M1 OR1N1 OR2A14 OR2G3 OR2H1 OR2J3 OR2L3 OR2T34 OR4C13 OR4D6 OR4N5 OR4S2 OR51L1 OR51M1 OR51T1 OR52A1 OR52A5 OR52E4 OR52N1 OR56A4 OR5H6 OR5K1 OR6K6 OR8D2 OR8H3 OR8K5 OR8U3 ORM1 OSER1 OTOG OTUB2 OTUD6B OVCA2 OXTR PABIR1 PACS1 PAFAH1B1 PAFAH1B2 PAGR1 PAIP1 PAM16 PAPOLG PARD6B PAX9 PCDH9 PCDHGA5 PCP4 PCTP PDCD1LG2 PDCD5 PDCD6 PDCL2 PDE7A PDE8B PDGFD PDK4 PDZD9 PEDS1 PEF1 PELI1 PELO PENK PEX11B PEX12 PEX14 PF4V1 PFDN2 PFN4 PGAM5 PGBD5 PHF14 PHF20 PI16 PI4K2A PICK1 PIERCE1 PIERCE2 PIGB PIGH PIH1D2 PIK3CA PIK3R4 PIK3R5 PIP5K1C PITPNC1 PITX2 PITX3 PKD1 PKD1L2 PKHD1L1 PKIG PKNOX2 PLA1A PLA2G2A PLA2G3 PLA2G7 PLAC8L1 PLAGL1 PLBD2 PLCL2 PLEC PLEKHA1 PLEKHO1 PLIN3 PLK1 PLK2 PLK3 PMM2 PNKD PNLIPRP2 PNMA1 PNN PNPO POFUT2 POLD2 POLD4 POLK POLR1C POLR2L POLR3G POLR3H POLR3K POTEC POU6F1 PPAN-P2RY11 PPARA PPARG PPCS PPIC PPIL1 PPM1A PPM1K PPME1 PPP1R17 PPP1R1B PPP1R35 PPP1R3G PPP1R42 PPP1R9B PPP2R1A PPP2R2B PPT2 PRAMEF10 PRB3 PRCC PRCD PRDM1 PRDM14 PRDX3 PRDX5 PRELP PRIMA1 PRM2 PRMT2 PRMT6 PRMT8 PROCA1 PROK1 PROX2 PRP4K PRPF39 PRPSAP1 PRR9 PRSS1 PRSS48 PSCA PSD PSMA8 PSMB2 PSMB4 PSMB8 PSMD4 PSMD7 PSME2 PSME4 PSPN PTCD2 PTDSS1 PTEN PTGDR2 PTGDS PTGES3L PTMA PTTG2 PUF60 PYDC2 PYY QRICH1 R3HDML RAB26 RAB28 RAB30 RAB6B RAB7A RAD23A RAD51C RAF1 RALB RAMP2 RAN RAP1GAP2 RARA RASA1 RASEF RASL10B RASSF5 RASSF8 RB1CC1 RBFA RBFOX2 RBL1 RBM44 RBPJ RBPMS RCN1 RD3 RDH10 RDH12 REEP6 REM2 REP15 RETN RFESD RFPL1 RFX3 RGL2 RGS10 RGS3 RGS7 RGS9BP RHBDD1 RHBDL1 RHOBTB2 RHOBTB3 RHOC RHOH RIBC2 RIMKLA RIN1 RIPK1 RIPK3 RIT2 RLF RMDN1 RMND5A RNASE10 RNASE3 RNASE8 RND2 RNF103 RNF130 RNF133 RNF146 RNF17 RNF182 RNF213 RNF220 RNF24 RNF38 RNF39 ROM1 ROPN1B RPL11 RPL13 RPL31 RPL32 RPL37 RPL39L RPL7L1 RPRM RPS20 RPS21 RUFY3 RUNDC3B RUNX3 RWDD4 RXFP4 RYR3 S100A14 S100A16 S100A3 S100A7 S100A9 S100PBP S1PR2 S1PR3 SAMD5 SAMD7 SAXO4 SAYSD1 SBSN SCAND1 SCGB1D4 SCGB2A2 SCGB2B2 SCRG1 SCRN1 SCT SDC4 SDHAF2 SDHB SDR9C7 SEMA4A SENP5 SEPHS1 SERINC4 SERPINB4 SERPINH1 SERTAD2 SETD9 SF3B3 SFT2D2 SFXN1 SGK3 SGMS2 SH2D6 SHARPIN SHH SHISA6 SHMT2 SHOX2 SIAH2 SIAH3 SIK2 SIRT6 SKP2 SLAIN1 SLAMF9 SLC10A5 SLC10A7 SLC12A5 SLC13A5 SLC16A5 SLC17A6 SLC19A3 SLC23A3 SLC25A18 SLC25A30 SLC25A35 SLC30A4 SLC30A8 SLC31A1 SLC35A3 SLC35B1 SLC35D1 SLC35D3 SLC35F2 SLC35F3 SLC35F4 SLC35H1 SLC50A1 SLC51A SLC6A12 SLC6A6 SLC7A1 SLC8A2 SLFN11 SLITRK3 SLPI SLURP1 SMAD3 SMAD5 SMARCAD1 SMCO1 SMCO3 SMG7 SMIM15 SMIM2 SMYD2 SNCB SNRNP200 SNRPA SNTB1 SNX10 SNX25 SNX32 SNX9 SOHLH2 SORD SOWAHC SOX4 SP7 SP9 SPA17 SPAG16 SPAG4 SPCS3 SPDYA SPINK2 SPINK6 SPPL3 SPRED1 SRBD1 SRF SRSF7 SSB SSBP3 SSR2 SSR3 SSX2IP ST14 ST6GALNAC4 STAC3 STAT4 STAT6 STAU2 STK3 STK35 STX1A STX7 SULT4A1 SUPT4H1 SUPT7L SUV39H2 SWT1 SYCE1 SYCP3 SYF2 SYNE1 SYT10 TACR3 TAF11 TAFA4 TAOK1 TAPT1 TAS2R30 TAS2R42 TAS2R7 TAS2R8 TAX1BP3 TBC1D12 TBL1XR1 TCL1A TDRD10 TECRL TEKT2 TEN1 TEX22 TEX29 TFF1 TFG TFPT TG TGFB1I1 TGFB3 TGFBR1 THAP10 THEM4 THEM5 THG1L THOC5 TIA1 TIAL1 TIFA TIGD2 TIGD5 TIMCC TIMM13 TIMM44 TIMMDC1 TIMP3 TIPE2 TLCD1 TLCD2 TLE6 TLR10 TLR6 TLX1 TM4SF1 TM4SF4 TMA7 TMBIM6 TMCO5A TMED3 TMED6 TMEM106A TMEM129 TMEM150A TMEM156 TMEM161B TMEM177 TMEM178B TMEM185B TMEM209 TMEM215 TMEM230 TMEM231 TMEM233 TMEM237 TMEM240 TMEM248 TMEM278 TMEM39A TMEM39B TMEM50A TMEM52 TMEM64 TMEM71 TMEM89 TMOD4 TMPPE TMPRSS11F TNFAIP1 TNFRSF10C TNFRSF10D TNFRSF14 TNFRSF19 TNFSF10 TNFSF12-TNFSF13 TNFSF14 TNFSF4 TNIP2 TNRC18 TNXB TOMM40 TOMM6 TOPBP1 TOX TPM1 TPM3 TPRX1 TPT1 TRA2B TRAF5 TRAM1L1 TRAPPC4 TRDMT1 TRIM26 TRIM28 TRIM38 TRIM39 TRIM39-RPP21 TRIM4 TRIM43 TRIM67 TRIM9 TRIML1 TRMT1L TRMT6 TRNP1 TRUB1 TSG101 TSGA10 TSGA13 TSLIG2 TSNAX TSPAN15 TSPO2 TSPYL4 TSSC4 TSSK1B TSTD1 TTC1 TTC19 TTC24 TTC9C TTN TUBA3D TUBA8 TUBB4A TUBG1 TXK TXNDC8 TXNDC9 TXNIP UBA52 UBD UBE2Z UBFD1 UBOX5 UBQLN3 UFSP1 UGT3A2 ULK3 UQCRH URGCP URI1 USB1 USF2 USH2A USP14 USP46 USP48 UTP3 VAMP4 VAMP8 VASH1 VCP VDAC3 VGLL2 VKORC1 VPS26A VPS28 VPS33A VPS37B VSIG10 VSTM1 WBP1 WDR26 WDR48 WDR5B WFDC11 WFDC13 WFDC5 WFDC6 WNT5A WNT6 WNT7B XCL1 XKR8 XPOT XPR1 XRN2 YIPF3 YME1L1 ZAR1 ZBTB1 ZBTB22 ZBTB32 ZBTB45 ZBTB6 ZBTB7A ZC2HC1C ZC3H12D ZCCHC24 ZDHHC11 ZFP36 ZFPL1 ZG16B ZGLP1 ZIC2 ZMAT2 ZMYM1 ZMYM2 ZNF107 ZNF121 ZNF134 ZNF177 ZNF184 ZNF211 ZNF22 ZNF25 ZNF277 ZNF300 ZNF324B ZNF350 ZNF362 ZNF414 ZNF417 ZNF432 ZNF445 ZNF479 ZNF488 ZNF552 ZNF558 ZNF567 ZNF593 ZNF613 ZNF671 ZNF713 ZNF717 ZNF730 ZNF75A ZNF770 ZNF775 ZNF787 ZNF790 ZNF791 ZNF860 ZNG1B ZNRF1 ZNRF2 ZP3 ZSCAN16 ZSCAN23 ZSCAN9 ZSWIM1
